Paper: PMC8417317
Source: Rummagene, which extracts columns of genes from supplementary tables. Genes are given as human symbols even where the study used another organism, and not in the table's order.

Column: fcell-09-707854.nxml--Gene
Caption: not just amongst family members, but also between roles during embryonic and cancer development (**Table 3**)  Common functions and pathways of SIX family genes in development and cancer biologySIX1SIX2SIX3SIX4SIX5SIX6
Genes (6): SIX6, SIX4, SIX1, SIX3, SIX2, SIX5
